Source: Rummagene, which extracts columns of genes from supplementary tables. Genes are given as human symbols even where the study used another organism, and not in the table's order.

Genes (94): SSU72, PSMA3, RBBP5, PFDN6, ORC4, AIMP1, CALCOCO1, ZNF622, HINT1, LRRFIP2, PHC2, RDH11, ARIH1, TFIP11, ENY2, ADRM1, EDC3, RFC2, KLHDC4, BRD3, H1-4, RNF220, MPHOSPH6, YJU2, FBXL12, FRG1, DACH2, KIF5B, ACTBL2, NUDC, FTO, JPT1, EAF1, PHRF1, PPP1CB, SMARCC2, SMC6, PCBP2, POLDIP3, MAP3K20, SPTBN1, EMC2, CIAO1, SLBP, SPAG7, LSM3, PARVA, FBLL1, PDCD5, KPNA3, NTPCR, DDB2, PSME1, LBR, CAPG, SUGP1, RACGAP1, SP110, RNGTT, PDLIM7, CLNS1A, DCAF7, FLI1, SLC4A1AP, TBPL1, PSMC1, PPP1R11, SRPRA, NUTF2, VPS26A, PLIN4, NUDT11, JUN, UBL5, SEPTIN11, CACYBP, MDH1, MT1E, DNAJC17, AK6, AURKB, ANXA11, TARS1, PDIA4, GATAD1, PTPN2, FAM111A, ZCCHC17, NXT1, TBL1XR1, TDP1, USP5, MYOF, HSD17B4
Column: 42003_2023_4561_MOESM8_ESM.xlsx-Sayfa1-Gene_names
Caption: mainly located in chromosome and nucleus (Fig. 5a). FRA1 interacting chromatin proteins (n = 143**6**)  Supplementary Data 6

Genes (103): EAF1, KIF5B, MDH1, RACGAP1, RAB13, FLI1, TBPL1, RFC2, PHC2, ARIH1, PIAS2, NXT1, JPT1, TFIP11, ZNF622, LBR, TDP1, CALCOCO1, RNGTT, MPHOSPH6, SP110, SLBP, KPNA3, SLC25A6, MT1E, ORC4, SMARCC2, AIMP1, FBLL1, ZCCHC17, PARVA, ENY2, USP5, PPP1R11, PHRF1, NUDC, ADRM1, FAM133B, SPAG7, RNF220, MYOF, PSMC1, HSD17B4, BRD3, MAP3K20, PDCD5, FAM111A, PPP1CB, SRPRA, PSMA3, YJU2, HINT1, PFDN6, LRRFIP2, DACH2, CACYBP, POLDIP3, VPS26A, SUGP1, GNAT1, SEPTIN11, PDIA4, PSME1, SSU72, RAB1A, CAPG, ZFX, ACTBL2, UBL5, RDH11, PCBP2, FTO, EMC2, TBL1XR1, SPIN1, LSM3, PLIN4, NUDT11, EDC3, DDB2, DCAF7, TARS1, SLC4A1AP, JUN, DNAJC17, NTPCR, KLHDC4, FRG1, SMC6, CLNS1A, SPTBN1, AK6, CIAO1, H1-4, RBBP5, NUTF2, ANXA11, PDLIM7, AURKA, FBXL12, AURKB, GATAD1, PTPN2
Column: 42003_2023_4561_MOESM8_ESM.xlsx-Sayfa1-Gene_names_1st
Caption: mainly located in chromosome and nucleus (Fig. 5a). FRA1 interacting chromatin proteins (n = 143**6**)  Supplementary Data 6

Genes (48): ZFX, PDLIM7, SUGP1, PSMC1, SRPRA, JPT1, PHRF1, PHC2, PSMA3, GATAD1, SPIN1, TARS1, ZNF622, FAM111A, SPTBN1, KLHDC4, FTO, RAB13, AIMP1, SP110, DNAJC17, HINT1, PTPN2, USP5, PCBP2, TDP1, FRG1, MYOF, DCAF7, RBBP5, DDB2, POLDIP3, BRD3, NUDC, ORC4, PPP1CB, PSME1, PARVA, ADRM1, TBL1XR1, ANXA11, SMC6, AK6, KIF5B, FBLL1, SEPTIN11, RNF220, H1-4
Column: 42003_2023_4561_MOESM9_ESM.xlsx-Sayfa1-Overlapped_Protein_Interactors_of_FLI1_FRA1_Transcription_Factors
Caption: of chromatin-bound interacting partners of FLI1 overlapped the interaction partners of FRA1 (Supplementary Data **7**)  Supplementary Data 7

Genes (1751): ATG13, GPATCH8, VPS53, CHD1, UBASH3B, METAP2, PPP2R2A, SOX4, LIPG, XPO4, ATP13A2, EAF1, CDC6, TRUB2, DHX8, NEURL1, RNF38, ZNF300, FGFBP1, UBLCP1, SERPINB1, HNRNPM, DIP2A, CXCL3, FKTN, VGLL3, GRTP1, PNRC2, LTA4H, COL8A1, NAA20, CUX1, DSTYK, TMEM9B, TPR, PLK2, PYGL, MLPH, RPS21, CIZ1, WDR83, RNF2, POLD4, BICC1, RPTOR, USP33, CYTH3, P4HA2, VPS16, VRK2, SP2, SARS2, UBC, WDR70, RPL36AL, BLOC1S5, BAG6, PHRF1, MSH5, USP42, TTI1, HLA-G, CHMP1B, TRAPPC11, CTPS1, BCL7C, TCEAL3, GTPBP10, DCAF5, TRAPPC13, NRARP, GSS, TTC7A, THAP3, CRYL1, CCDC68, CCT2, UGCG, CYGB, DENND2B, ZDHHC8, GATAD1, CXCL1, ZNF408, F2R, PABPC1, HIVEP1, CALM2, EID2, FBXL12, PDLIM5, SLC35H1, NETO1, MOGS, CEP89, MT2A, ELK4, ALPK2, DCTN4, NGF, KAT2A, IFRD1, MT1E, PTPN2, KCTD18, TDG, SERPINB8, CC2D1B, LZTR1, UBE2D4, KRIT1, ATF3, SNRPA1, C8orf58, ZNF316, NAMPT, POLG2, TSHZ1, PPP1R14C, AMOTL1, ZNF791, ERI1, GALNT6, CHCHD5, SMIM7, KDM4B, SLC16A1, ADAMTS6, CCM2, DNAJC30, NUMA1, WBP1, SNX17, BCL10, RIPK1, AKAP9, RHOBTB2, PICK1, ZBED5, AFG3L2, SETD2, NAV3, NAT10, CMTM7, HOXB2, CNOT11, CFDP1, ACSL3, ZMIZ1, IFIT2, LAMTOR1, KAT5, CUL4B, HECTD3, ZNF227, SMC2, FNDC3B, IK, DPF2, SUCLG2, SUFU, ATAT1, BDNF, TTPAL, CDKN2B, DEDD2, GPR176, ANXA3, PER3, PPIL4, TIMP2, SPARC, MACF1, VPS39, RNH1, CD200, RIC8A, ACTR1A, MARCHF4, ATP6V0A2, LIMK1, OLA1, STK4, IRS1, DOCK4, IER3, POLR1B, KLF6, CUL4A, RBM12B, OXNAD1, TAF7, MT1G, SIX4, COG5, PLEKHH3, MICA, CALHM2, EFEMP1, IFITM2, CARD6, ROMO1, NDUFA12, FAM171A1, NECAP2, FADS1, SLC1A3, ZWILCH, PARD6B, CSRNP2, FBXL5, NOL11, CLASRP, NMNAT2, BCL2L1, SYNPO, CENPK, HGS, NCK1, SRD5A1, HHAT, MOB1A, DHX16, NPLOC4, ESRP2, ATP6V0E1, FMNL1, TPM2, CLCF1, HSPH1, PSME3, RIN2, ASAP1, IL18BP, RBM22, SPRTN, COXFA4L3, MSH6, MORC2, HAGH, TGFA, RAET1G, PEAR1, SSTR1, POFUT4, CFLAR, HARS2, CERT1, CAPG, RRAS2, SLC2A6, PANX1, LY6E, TRAF2, POLG, FHIP2B, CDH2, YWHAB, PLOD2, ST6GALNAC6, SLC38A9, SPEN, ATP8B1, HIVEP2, RNF114, NKIRAS2, BCAR1, TRIM66, POFUT2, ARPC5, IFI44, RTKN, BZW1, PERP, ACBD5, SH3GL1, PSMD13, TULP3, NAP1L4, RPL27, PELO, CREB3, NAB1, DDX18, GPANK1, GEMIN4, USP6NL, ACY1, GCNT4, SYF2, ARL8B, PDCD11, BBS1, GCLM, HSPA1A, DHODH, LTV1, PFDN4, SMYD3, DSN1, SCAP, HINT2, HIPK2, AFAP1, EDEM3, FZD7, LOXL2, LAMA5, DCBLD2, GNAQ, B4GALNT4, HDAC3, PABPC4, CCT4, NRG1, KRR1, CPM, SLC38A6, SLC23A2, SLC36A1, MRPL39, TRIM37, MOK, STOML2, ZNF761, TMEM138, CARD10, OGDH, PROSER2, INTS7, EIF6, RPL26L1, DUSP5, CDKAL1, GLRX, CA2, TCF19, FOCAD, YME1L1, ZNF785, STOM, C19orf33, ZNF664, TSPYL1, ZNF561, ELOVL1, YTHDF1, TPM1, CNOT6L, POC5, NPTX1, CLIP2, TNFRSF10D, RRP15, EEA1, TAF4, PITRM1, HMGXB3, IL1RN, DHX9, NR2F2, PPIA, NEK6, CCT8, SH3PXD2B, ADAM19, PPP1CB, SLC11A2, PTTG1IP, ATF7IP, INO80B, KDM1A, TRIO, CRIM1, CYP24A1, AUP1, MRPS12, ACTN1, CBLC, RAB3B, DKK3, CYRIB, ATF6, HNRNPA3, ZFP90, TMEM80, RUSC2, LGALSL, CDKN2A, DAB2, PSMD8, SMTN, DHPS, FLI1, PLAT, FASTKD2, TMEM39B, WSB1, ECD, TCFL5, INTS15, EGLN1, NHSL1, NEDD9, DDX5, PLEKHM1, GMEB2, CEBPZ, UCK1, PSG4, ATG7, SAFB2, UBE2N, LSM6, PPP1R10, PSMG2, TBC1D10A, CBLL1, ACOT1, MT1M, CCDC71L, ZNF688, RPN2, TRAPPC10, BDP1, EPAS1, TRUB1, PLAU, ZNF845, RIMKLB, CDC42EP3, ASH2L, MPHOSPH8, NUCB2, CDK6, ID1, IQCC, ZFX, ACTB, RBBP8, PTPN1, RBM19, POLR1H, MAMDC2, EID3, PURB, DDX52, ZNF507, ATOSB, EDEM1, SNRK, ARAF, DPH3, ZNF526, PSMB7, ZNF827, PRPF38B, CCHCR1, PAF1, PC, SH3RF1, POLR3A, BTF3, NDUFAF1, RPS6KB2, PCID2, LUZP1, ESYT2, NEDD4, TMEM131, NAIF1, IL1A, SIRT1, CPEB4, SLC17A9, POLR2C, PSMD9, CEP170, TRIT1, IRF1, C1GALT1C1, BBS2, KAT8, ZNF281, NAGLU, NLRC5, FOSL1, MRPS22, DPM1, DLC1, BCL3, CACTIN, TNFSF15, GNG11, INTS8, MTHFD1L, RASSF3, ITGA1, SPRY4, BLOC1S3, MAN2C1, ZNF45, NNT, FBLIM1, FTSJ3, MTG2, SOCS5, MEN1, MBOAT2, INTS5, NUS1, CD274, NEXN, PEDS1, DRAP1, LATS1, PRKAR2B, MFSD6, ZNF436, PLEKHG2, GNA15, DDX55, SUPT3H, PSD4, CCDC142, F3, HLA-E, CLDN12, NKX3-1, ARL3, MCFD2, AMBRA1, KIF18A, PLIN3, BTD, GALK2, PTPRA, IQCJ-SCHIP1, ZNF79, PDHX, PRKAA1, POLD2, VEGFC, UACA, HEBP2, NDOR1, TMEM216, PDCD1LG2, CDH1, RIN1, EXOC8, RUSF1, ZNF426, L3MBTL3, ZNF77, ETV4, AP5Z1, GTF2H4, SLC35A5, ARHGEF19, ZNF839, ABI1, FYCO1, GLE1, MCM3AP, TRMT1L, FSAF1, PKIG, SKA2, DDX56, PLBD1, ACAA2, AKIP1, DST, SHB, FCHO2, SLC6A8, PRR16, NRM, CD55, BACH1, UBTF, MED15, FIGNL1, WDR5, CPSF7, PRPF18, LPP, ACOT9, PHLDB2, MYO1E, MAP2K5, SEMA4F, IFITM1, YIF1B, NUAK2, POLM, VPS8, AREG, PPIL3, OIP5, FBXO27, AKT3, TES, MED8, TAF10, MYSM1, ZNF41, WNT5A, KLHL9, VMP1, NFKBIL1, POPDC3, RSPRY1, HMGCR, VEPH1, SLC25A30, RPS29, PSG5, PTAR1, TCF7L1, SIRT6, NT5DC2, BANF1, MKS1, TSPAN4, LENG8, XRCC5, MASTL, IGF1R, B4GALT5, RPS6KA2, BET1L, CEBPB, RICTOR, STAT3, SFMBT1, ZNF689, KCNG1, SNAPC5, COG3, KLC2, RFX1, PRSS3, ATP2B4, MAP4K3, NOXA1, RHOC, PRKCA, TLE1, HEXB, SIPA1L3, CAPZA1, CAV2, SEC63, RABEPK, NEK2, SLC35G2, TPRA1, MAT2A, COA1, TLCD1, ITPK1, BCAR3, MYO5B, PABPC1L, SLC12A8, C11orf68, MRPL11, AGA, SCAMP1, RPLP2, CAV1, SASH1, ZNF646, TTC9C, MALT1, ST7L, UPF2, NVL, CNIH4, SLC2A8, TMED4, HYI, FRMD4A, CCNA2, JMJD7, COL4A1, IFITM3, ZNF266, SERPINH1, ATP6V0A1, CLEC16A, EIF2AK1, RPL17, FOSL2, RBM4B, SAPCD1, MORF4L2, LIPA, HYCC1, NIBAN2, LARP6, SETD1A, PRTFDC1, SLC35E4, FANCG, SPOCK1, EXOSC9, ASXL1, TFPI2, PYURF, EREG, EHMT1, SH3BP5, NFS1, ZNF445, CNOT3, GHDC, AHNAK2, RPS9, PLSCR4, AMZ2, CAPN2, HLA-C, LRIG1, ZNHIT6, TNIP1, MYBL1, TMEM42, DHX30, CHID1, DNTTIP2, BAZ1B, RBM14, BCAS4, NQO2, SH3KBP1, UNC13B, IMMP2L, VCL, PCBP1, DHX40, CBX7, DUSP4, ZNF589, VIM, RPL37, ARSJ, NR3C1, RBAK, RUNX1, RASA3, SMOX, DIDO1, FHIP2A, ERH, PPIE, SMURF1, CAMTA1, GPC1, ADAMTS12, RBM39, FBXO3, MAPKAP1, SF1, PDRG1, CD151, HERPUD1, ZNF121, MKLN1, SEC16A, DGCR8, MED1, TAMM41, HEG1, SLC25A39, FBXL15, CCDC93, MAN1B1, MSN, MED29, TNPO1, LIMD1, ARFGAP1, SMARCD2, CARS2, ARB2A, SERPINE2, ARF6, MIER3, PCGF1, COL6A1, TCOF1, EIF3K, E2F8, RCOR3, GEMIN2, SMARCAD1, FZD2, MME, FRMD8, BOD1, EEF2, FBXW11, ANKRD10, RELB, IVNS1ABP, SZT2, GCC2, TRIM26, CAT, PDGFB, VGLL4, RIOK1, SLC4A11, THOC5, MRI1, FKBP10, PCDH1, MXD1, FER, PALLD, TMEM230, ODF2L, ABI3BP, PPM1D, BRD3, EIF4E3, HEATR6, DNAJB6, TRPC4AP, UBE2Z, NOL10, BECN1, HTR1D, VCPKMT, TM4SF1, APBB1IP, FBXO11, NCOR2, RAD54L2, MIDEAS, IGF2BP2, RPL29, PLCXD2, SRRT, SKA1, CROCC, SREK1IP1, SCYL1, DENND3, SAMD9, ZNF317, RTTN, TNPO2, ARHGAP21, WNK4, PHLDA2, JAG1, METTL16, UBA1, NISCH, RBM47, IFIT3, PPM1A, POLR2L, PCNA, KDM2A, RAP1GAP2, PIP5K1C, HACL1, TGOLN2, HIF1A, AFG2A, FGF2, FUS, RAP1B, BLVRA, PDGFC, COPG2, NLN, BIN3, PRNP, NOL6, ABTB1, STIM1, SAT1, PAX8, ENTPD4, RBM4, APPL2, GOPC, ATG2A, MRM1, SNRNP40, CKAP2L, DNASE2, STAT5A, FAS, DPP3, MTMR3, PDSS1, SPIRE1, MICAL2, TALDO1, CDCA4, ZNF558, SLC27A4, LACC1, TMEM200A, ANKRA2, TIA1, SMG8, SH3TC2, COQ4, FHL1, TLCD3A, PHF20L1, PRKD3, CPNE1, PRPF31, POSTN, DGKZ, FAM167A, ZNRD2, ANGEL2, DPYD, PKN3, ENG, MUC16, CD44, TMEM101, EFR3A, ORC2, ZNF764, NEK7, COX17, RGS4, ANAPC15, R3HCC1, MKRN1, MAP2K2, TCHP, PRDX6, ZNF669, BET1, AQP3, NOL9, RANBP2, TMEM14C, ANO9, ADAM9, MT1F, SNX33, ACOX3, MFSD12, CCDC85B, PTPRF, GPATCH1, DUS3L, GSN, RNF145, NXT1, LEPROT, TAGLN3, WDR26, RNF149, APIP, PHLDA1, PHF20, ZFP36, MPPE1, PCBP4, SIN3B, ATOX1, RNF121, DTL, APBA3, EBNA1BP2, EIF2B1, NCLN, TMX1, ABHD10, NSD1, TOX2, VAV2, CAP2, MSI2, RPAP1, EPSTI1, DPF3, TUBD1, CORO1B, GRN, CHST7, ATRAID, AAGAB, TACSTD2, RNF24, CDK5RAP3, TFPI, ZNF710, NAPG, BMAL1, GPRIN1, ATP2B1, GRPEL1, NREP, ANAPC2, YIF1A, DUSP14, HBP1, SLC22A4, VCP, PTDSS2, COL7A1, MKKS, PIGN, DCAF10, NDUFB11, IMPA2, SEMA4B, KIAA1671, SERPINB6, FBXW9, FAU, TSPYL4, ATP11A, ZNF747, FNIP1, BLOC1S6, TWF2, WNT5B, URM1, ITGB6, CCDC107, FIBP, EDN1, TUBB6, LAMP1, FADS3, NUDT6, ARHGEF11, GNPDA1, SIGIRR, TGIF1, YEATS4, ZMYM5, COIL, DPYSL3, SLC16A2, PRR3, RBMS1, HEATR5B, PDP1, CDH13, AP3M2, GSDMC, GNPAT, UQCC1, SLC9A8, NRP1, SF3B2, MTAP, SAFB, TNFRSF10B, EXOSC3, PIGO, G3BP1, MAP1B, COL6A2, FANCI, SOX9, RAB34, RPS8, FLOT1, LDLRAD3, SMURF2, TGFB1I1, BBX, CHSY1, TMSB10, ZMYND8, TUBB, DAZAP2, ATIC, CDC16, DDAH1, PPP1R18, ACACA, MED17, OVCH2, GLRX5, CDK9, INPP5F, MICB, NKTR, EHBP1, LAMC1, EIF3F, MARCHF7, ADA, HK2, SUSD1, SLC35C1, PACC1, ZNFX1, ADSS2, SLC25A37, ST7, EIF3I, MRGBP, CTNNAL1, TIMP1, TBK1, SPSB1, PANK2, WDR6, ATP9A, CUEDC2, CREB1, NXF1, CIB1, CASK, CDK17, DSE, CEP192, CDH4, HIBADH, RSBN1, NOG, RRM1, TXLNA, PITPNB, BIN1, GID8, TNFAIP3, FCHSD1, KLF9, ZFP36L1, LY6G5B, EHD4, PPFIA1, GMCL1, RAB1B, DDR1, ALS2, RFC2, SNRNP27, RUNX2, MRPL33, BRMS1, DNAAF2, FERMT2, MGA, GCSH, MOB3B, LIMS1, C9orf78, GPALPP1, CCL20, TNFRSF25, SOS2, RPL11, SERPINB9, MAN2A1, TP63, IL6, KIF13B, ABHD2, MGLL, NEDD4L, EPGN, FAM133B, PHC3, NPAS2, CXCL2, DHX35, ADNP, BNIP1, HNRNPL, DUSP11, KDM4A, DDI2, ZFYVE26, TRA2B, ZNF35, TAX1BP1, PPWD1, RHNO1, RPS6KB1, FHIP1B, PSPC1, SRRM1, PCDHGC3, SF3A1, ZNF160, MAP3K14, DDX39B, MRPL10, SNAPC3, ST6GALNAC4, FKBP1A, SPDL1, POLK, TRMT5, PHACTR2, ABLIM1, PRKAG2, GJC1, IRF6, SCUBE2, SMAD7, SOCS2, SRSF10, STC1, PARVA, WBP11, B4GALT2, PTPN18, GOLGA7, LHFPL2, CCNH, STK17A, TAF1B, RBM25, URGCP, LRRK1, ETV6, TMEM184B, YJU2B, LAMC2, TIFA, SDCCAG8, SMG7, PTGER4, ZNF410, MITD1, QSER1, PPIF, TYRO3, TTC31, PWWP2A, TRIM8, CIC, RBM45, MAPKBP1, QKI, VARS2, TXNRD1, SEMA5A, LPIN2, BMP2K, UBAC1, AMPD3, LIF, ANAPC1, EIF1AD, TSC22D1, ANK1, FBL, MTA2, AAR2, SIX1, SDHB, SGK1, RAI14, UHMK1, NACC1, PSMC4, RPL12, TOX, SUPT5H, RAB20, PRR11, ELL2, TRA2A, OSER1, CAMK2G, HEPHL1, ANAPC13, PRKAR1A, CD59, FST, NCEH1, BAMBI, GTF2IRD1, RAD9A, CCNYL1, UAP1, BMI1, PPP4C, BCAP31, CCDC174, KATNA1, TEAD4, NUP43, SMAD3, TRIB1, TIAL1, NSUN2, WIPI1, POLA1, SEC14L2, COPB1, LIN7C, HNRNPU, ECT2, HERC3, AFG2B, PLEKHG5, NFIX, THG1L, SMC5, CCAR2, DOCK2, TUBG2, PTN, RARA, DCBLD1, C12orf75, NMT2, HOXB9, CCDC12, PLGRKT, MED6, CEP63, HRH1, ENGASE, MAGOH, RCE1, RPL27A, ZNF675, U2AF2, ITGA2, H2AJ, BNIP3L, NCAPG2, MT1X, GLTP, ETS1, CSNK1E, TBC1D14, CALR, IL1B, GOLGA2, YKT6, ARHGEF39, TCEAL1, MAP4K5, ALDH7A1, SMARCAL1, NUDT2, RBL1, CLIC4, ABL1, ASB7, EIF2AK4, GSK3A, CTNNBL1, OXTR, UBOX5, ZFHX4, WDR83OS, RNFT1, CLK1, RPP38, SEMA3A, TIMM22, DENND4C, ANXA6, CSPP1, AFAP1L1, IFIT1, PINX1, ARHGEF7, LAMB2, RALGAPB, LGALS9, NUP93, GCDH, DPH7, MAP3K9, ABCD1, SACM1L, LRRC56, PWP2, FRMD3, RAB14, ARL4C, LRTOMT, MBD2, WRNIP1, RPRD1B, AHCTF1, HGSNAT, RXRA, PPHLN1, ATMIN, AP3B1, ALAD, CST6, ZNHIT2, ELF2, TIPIN, PAFAH1B3, FPGS, MAFF, WDR82, DPYSL2, CLCN7, FAM220A, CAPRIN1, TOR2A, ASB1, TM9SF4, ANKRD28, PNMA1, HPS3, RNF40, POLA2, CEP95, QPCTL, BHLHE40, TMUB2, DNAJC25, MBOAT7, MDC1, NR2C2, TNS4, COL5A1, MAPK8IP3, SAMD4B, SLC25A22, DHX29, GNS, RRP8, GANAB, TOP2A, RAMP1, FBRS, COG2, ABCA1, APPBP2, ATP6V1B2, ACTR5, GADD45GIP1, MEGF8, G0S2, RAPGEF6, RND3, ANO1, KCMF1, RGMB, KIAA1549L, HSD3B7, F2RL1, USP36, FARS2, DYNC2I1, DDB2, NT5C3B, ETS2, GNG12, DIO2, ELMOD3, TMCC3, SEC23IP, MYL12A, STC2, ZNF180, ARHGAP23, SH3PXD2A, KAT6A, NDST2, DHCR7, TXNDC16, SGSH, SEC24C, NFKBIB, SUMO3, RPL3, USP16, NUP188, RNASEH2A, METTL4, PTGR3, LPAR1, JUN, ADRB2, ENC1, COL4A2, PEX26, ANXA7, TICAM1, GATA3, GLS, NICN1, USP43, ABTB2, TP53RK, DNAJC15, DUSP1, TTC9, ZNF562, PSG2, NUDCD3, NIBAN1, ING1, NEMF, OTUD4, ZMYM2, TMEM87A, MOCS3, FRMD6, NIN, ZNF12, DDX42, SPTBN2, CNN3, VPS4B, ZBTB2, TRMT1, TSLIG3C, ERC1, MUS81, CXCL5, ELK3, AP2A2, RHOQ, JPH2, CCBE1, BEX4, ARHGAP18, CTSL, C6orf136, TGM2, ZFPL1, ERGIC3, SIRT3, RPS14, PALM2AKAP2, PTX3, ABLIM3, ST3GAL3, EIF2S3, AEBP1, MFHAS1, SECISBP2L, STXBP3, MAP3K1, RPS23, THAP7, CHRAC1, DEAF1, CASP8, RAD18, CDH3, CHST11, MYO18A, ZNG1B, H2AZ2, MAN2B1, MB21D2, PBX3, DUSP7, MAP4K4, TPD52, UTRN, FBXO46, IFT54, ZBTB35, FUBP1, TRMT2A, CDKN2AIP, PIK3CD, TMEM237, LEMD3, NIPSNAP3A, GTF2F2, TRIM39, PSMF1, AATF, RAB17, RMI2, SHISA2, SPRED1, ATP6V1G1, SRCAP, PGS1, GNG10, LSS, TGFB2, HAUS8, OSBPL5, ANKRD49, SF3B5, ZNF398, NARS1, COL18A1, CDCP1, ARSB, ERGIC1, EIF2AK2, EIF4EBP1, IRS2, PTCD2, ZDHHC3, PCGF6, BTG1, CDC25B, EXOSC7, POLB, TRIM44, COPS2, SRSF5, ZNF331, VPS25, DENND2A, DOK4, BPTF, CAPN7, HM13, SDCBP2, KPNA6, OGFR, RNASEH2C, METTL25B, REV1, FRS2, CFL1, CYTH1, NUP214, PAX6, DHX58, ABCF1, CCZ1, CCDC69, C6orf47, TMEM158, RELA, EML3, ADIPOR2, FGD6, ANKRD12, SERPINB2, STYX, ZFP64, ACTN4, ZBTB5, KIAA1143, AMMECR1, C1orf74, STX8, CALCOCO2, ZBTB40, CENPB, PAK4, RPS16, GPBP1, ZCCHC7, RELL2, IL1RAP, SART1, GSK3B, ZNF875, ANKRD17, GABARAP, UPF3A, ZNF525, CHERP, RBM12, RPS6KA5, EXOSC2, REXO4, ZBED11, POMT1, FSD1, UBTD2, UBE2G2, LAMB3, EFNB2, VEZT, GAS6, UQCRC1, BEX2, KHDRBS1, TMEM51, COASY, CTSF, CEP250, CDC20, PRR14, WBP1L, PARD3, ZMIZ2, DAPK1, COMMD3, NADSYN1, DIAPH1, SERINC3, IGFBP4, RAD51C, THSD4, PPP2R5A, CREB3L1, MED26, PES1, BAG3, NFE2L2, DOCK1, HLA-A, ACLY, SMOC1, MYC, FADS2, OSMR, ARHGAP27, DLG1, CHMP7, ALCAM, WLS, SNAPC1, MAVS, GBA2, MYADM, CSNK2B, ZNF277, FAM20C, ARHGEF37, PSMG4, SNRPF, PTPN23, DCAF15, GPX3, AP3S2, SMCHD1, CMIP, ZNF282, LHX1, MXRA7, RGP1, EVA1A, APBB2, PEX1, IPO13, ATF4, LTN1, TNS3, CASD1
Column: 42003_2023_4561_MOESM3_ESM.xlsx-Sayfa1-gene
Caption: of MIBC enhancers and 65% of NMIBC enhancers with their target genes (Supplementary Data **1**)  Supplementary Data 1

Genes (1451): RBM45, SMARCA5, CEBPB, QTRT1, IARS1, ARCN1, CSNK2A2, NUP50, GMPS, THRAP3, ENO1, RPS8, ANKHD1, TRIP12, RPS17, SMC6, AHCY, SEPTIN7, CSTF2T, KDM2A, PCMT1, FBLL1, DDX1, GTPBP1, PDAP1, HSPA5, AIMP2, RBM42, P4HB, CRKL, ARMC6, GMFB, SURF2, ALDOC, ZGPAT, SP110, VDAC2, RPL13, PPIG, PNO1, BRD4, AIMP1, RFC1, FAM76A, CELF1, FHL2, NAA40, ACLY, SET, METAP2, SKIC8, PPIL2, DOCK4, ZNF687, SEC63, GNB2, GNL3, DNTTIP1, CDC37, BAZ1B, TSR1, ABT1, DDX10, RUVBL1, TPX2, PRP4K, MIF, ZCCHC10, DBNL, PRDX2, PFN2, MECP2, TOMM34, LMNB1, RAI1, SAFB2, HNRNPK, LENG8, PRDX6, LRWD1, GPKOW, SMAD3, WDR46, RRP1B, RPS26, PHF14, NOP56, UTP4, POLR1A, NLE1, SMARCA4, IFI16, WDR70, SRSF1, CLIC4, SSR3, RPS21, WDHD1, FIP1L1, YWHAG, PPP1R10, STAT3, MDC1, DPYSL2, STAT1, MKI67, TASOR, RBM15B, KIN, SMTN, ACTN1, EIF3D, CTNNA2, RPL11, YTHDC1, SRI, POLD3, YWHAB, PPP1CA, BBX, LANCL2, AP2B1, SLX9, HEATR3, TAF2, PRKRA, SRSF2, RPS24, TAGLN2, IKBIP, NHP2, FRMD4B, MTA2, ZRANB2, RPS5, S100A13, SF3A3, NSD3, RAB13, SERPINB8, DHX36, UTP14A, ELOVL5, TCP1, RBFOX2, ARPC4, DNAJC8, TARS1, MRGBP, NAPA, POLR2B, RSL1D1, EIF3E, H3C1, ARF4, RPS9, NCBP3, GTF2B, RTCA, SLFN11, SAR1B, SPATS2L, DNAJC17, WDR55, PHGDH, PGD, PCNA, BMS1, UBXN1, CENPB, RPLP0, PRPF31, SF3A1, RPL27A, ZC3H11A, WBP4, ANXA4, MCM5, LSG1, KLC1, DPF2, MAT2A, XRCC5, NAP1L1, CPSF1, DDX24, PKM, CD44, EIF3G, TWF2, HMGN2, INCENP, NOL9, WARS1, MAK16, CCT6A, SAP30BP, MYH14, DDX54, ANXA1, CCDC6, DDX42, CPNE1, KPNB1, SWAP70, LEO1, HMGN1, API5, DHX16, PPM1G, EIF3L, MYOF, SCAF1, TOP2A, UBLCP1, HSD17B10, NOC3L, ANP32E, PFN1, RPL18, PPIL1, GRWD1, RRP15, MAPK1, RPS2, WDR12, CCNT1, MYO1C, CDCA8, POP1, HSPH1, ZFC3H1, DCAF13, RPL5, MBD3, RABL6, H4C1, TUFM, NOM1, TWF1, PDLIM7, BZW1, PCF11, U2AF2, AKAP17A, MATR3, HINT1, PURB, AP3B1, PARP2, FLNA, TMEM214, ZC3H15, DDX39B, BUB3, OTUB1, HDGFL2, BUD31, PTMS, RPS25, BRD2, HDGFL3, PNISR, TENM3, PPWD1, EIF3C, MYL12A, PPHLN1, PCBP1, AP3M1, LUC7L2, RPL15, PHRF1, STAU1, WDR4, RRP1, HNRNPM, CNN2, EPS8L2, RPL17, GFPT1, CCDC137, RPL4, NOC2L, ARHGDIA, MAT2B, HNRNPF, ARPC3, PAFAH1B1, TDP1, NPLOC4, TTF1, RBMX, ZMAT2, MAPK1IP1L, FBL, ISG15, TSEN34, ACIN1, MEPCE, SRP72, CAP1, EIF3H, URB2, PARP1, PTBP3, RNF40, FARSB, NAT10, PGAM1, DYNC1H1, SNRNP70, BOP1, CAMSAP1, DLAT, SERBP1, AFF4, CBX5, LRRFIP1, PPP1R8, RTRAF, RPS11, TIA1, DRAP1, AFAP1, EFHD2, FYTTD1, YWHAH, UBTF, YY1, SSR1, RBBP6, RAN, EIF3K, RCL1, U2AF1, UTP3, SUPT6H, TGM2, RPL23, CHLSN, BYSL, NIP7, DNAJC21, SPTBN1, WDR74, REPIN1, VCL, SMC1A, CPNE3, AIP, ORC5, HNRNPR, SUB1, ANP32A, CSNK2B, PLS3, HEXIM1, NMT1, USP3, ZNF207, MPHOSPH8, EIF4H, RPS13, CPSF3, PDCD11, KNOP1, LSM14B, NTMT1, UGDH, SND1, SNRPC, RPL10, HDLBP, SPATS2, CKAP4, HDAC1, CETN2, CCDC86, FLII, CSTF2, EXOSC2, CPSF7, MBD2, SUGP1, GTPBP4, ACTG2, ANXA6, GRSF1, NPM1, CHRAC1, VIM, LYAR, TUBA1C, NAA15, THOC6, PDS5A, TBL1XR1, MTAP, EIF4A2, ZC3H18, IGF2BP1, SMARCE1, CAD, DENR, ANXA3, ZFR, SART1, NUCLEOLIN, POLD1, THOC3, IGF2BP2, RPP40, NOL7, DPYSL3, TRA2A, UTP11, CAPZA1, HNRNPH2, EDF1, PES1, ZNF148, HNRNPH3, IMP4, RIOX1, MCM2, SMARCB1, FBLIM1, PHC2, MYL6, H2BC21, SUMO1, PRPF3, NUDC, ZNF592, NKTR, ADRM1, COPG1, SON, DNAJC7, RPS12, DYNLL2, FKBP3, GOLGA3, UPF1, NR2C2AP, PSMC1, EIF4E, CSRP1, RTF2, PCBP2, NEMF, OVCA2, HSPA4, BTF3, RNH1, VDAC3, XRCC6, RPS6, EIF3I, RBM5, CDKN2AIP, RPSA, ZC3HAV1, EXOSC8, CDK11B, UBE2L3, LRPPRC, UTP15, SRSF5, RPS23, XPO1, PARK7, WDR33, RPL13A, AHNAK, DHX8, GTF2E1, MGLL, CDC73, TPM3, WAPL, HSPA6, DIS3, POLD2, CHORDC1, BRD1, CTTN, ZNF326, TRA2B, LARP1, CCDC47, FAM111A, TOP1, ANXA11, PLRG1, DDX20, MSH6, PSMA7, NUSAP1, TUBB3, PEF1, GYS1, TRMT112, DUT, RIOK2, ILF3, RPS10, GTF2F2, EXOSC9, HNRNPUL2, TKT, WDR5, JPT1, DHX30, BAG4, GSTP1, PPME1, HSPA8, CSNK2A3, AATF, DAZAP1, PGK1, FSAF1, NOP2, CLUH, WDR36, DNAJA2, ATRX, TES, DDX5, ALDH1A3, NAGK, FEN1, MYH9, RPL28, TSPYL1, EEF1G, LDHA, SF3B4, RBM33, CAAP1, CDK1, SRBD1, NOP53, SSR4, DHX37, DSTN, EIF2A, C8orf33, APEX1, POGZ, GATAD2A, TARDBP, HNRNPUL1, NME1, TSLIG3B, VRK1, HMGB1, PHF3, RPS16, COPE, CHERP, TUBB4B, GLRX3, UBR5, EXOSC3, SRPK1, RSRC2, CACTIN, PPP1CB, SYMPK, STEEP1, SRSF7, PAX8, ABRACL, RPL32, NOC4L, EZR, GALK1, PTDSS1, SDAD1, POLR2A, FKBP1A, SSBP1, PUS1, MAP7D1, PRPF6, LRRC47, EIF2S2, RBBP5, FXR1, SUPT5H, AHCTF1, MAPRE1, UHRF2, PRKDC, ADAR, RPF1, RANBP1, PRPF40A, RPL7A, TXLNA, CRIP2, NOP10, SLU7, DNAJB6, HNRNPAB, RALY, CFL2, CNN3, FUS, ZMYND8, WDR1, RPL35, ANXA10, RAC1, DHX38, JUND, AP3D1, EPB41L2, PA2G4, MRPS9, CUL4B, GNL3L, DDX17, MRPS21, RIMOC1, TLN1, CCT4, MPHOSPH10, WDR75, RPS19BP1, CTNNA1, GDI2, MTREX, LUC7L, SRP14, PAXBP1, ILK, ELOA, TRMT1, SMC2, DDX56, EXOSC6, PTBP1, SNRNP200, ORC3, HNRNPDL, ACTB, ZNF22, RRP36, LRRC40, LARP4, RNPS1, U2SURP, RRP8, CMSS1, POP7, PRPF38A, HIRIP3, SRP54, MSN, TNPO1, RB1, SETD3, TOP2B, RBM4B, H2AC14, RPS20, ABCF1, SNRPE, RPL7L1, FN1, DHX15, ZNF346, MORF4L2, PDCD6, SRRM2, ACP1, DDX51, DDX39A, SFPQ, NUDT21, USP10, ZC3H13, SSB, CBR1, PHAX, TCEA1, SRFBP1, CORO1C, HSP90AA1, FLNC, CLIC1, RBM26, TMA7, DROSHA, RPN1, GNG12, TNPO3, DDX52, DUS3L, DCAF7, ZC3H14, CLASRP, TPT1, TCERG1, CWF19L2, YWHAZ, NACA, SBNO1, CHMP4B, AKAP8L, SH3BGRL3, H1-10, HNRNPD, SF3B2, GAR1, VCP, RPL3, PRCC, RTCB, URB1, HNRNPLL, C11orf98, ISG20L2, GTF2F1, ESD, RSRC1, USP7, DNTTIP2, CHMP5, PRPF8, HDGF, RPL19, TRMT6, SMU1, NOL11, LLPH, HK1, EZH2, DRG1, RPP30, FHL1, RPL22, SUGP2, DARS1, ACSL3, ZNF800, RBM12, MCTS1, HMGB2, ABCE1, RPL12, AP2M1, SRSF6, DDX46, ARL6IP4, SURF6, BCLAF1, FBXL18, RBM8A, DDB2, STRAP, CRNKL1, HSPA1B, ADSS2, NMD3, DUSP3, DDX50, EXOSC7, RPS27A, LANCL1, PDLIM5, MOV10, RACK1, RARS1, PSME3, RPL6, RPP38, UTP18, PSIP1, GSTO1, FASN, THUMPD1, CCT8, BOLA2, PNKP, EIF3J, TCOF1, TBCB, ANP32B, PAPSS2, PTPN1, ANXA7, RRP9, C1orf174, RUVBL2, TBL2, NOP9, TUBB8, SNRPB, SNRPD2, EEF1B2, SAP18, SARNP, APOBEC3C, SNRPG, NKAPD1, RBM4, CCT2, GPALPP1, CDC5L, CHD4, PSMA4, NAP1L4, ZNF638, SPIN1, CAB39, PEBP1, TPM4, RMP64, COPA, NTHL1, EIF6, LRRC59, ANXA8, SMARCC1, IQGAP1, KIF23, PRRC2A, SRP19, KIF5B, BRD3, C19orf33, RBM10, USP5, PRRC2C, RBM7, RNF220, PINX1, UBE2M, RBM27, CTR9, MSH2, LDHB, PPIB, DNAJB1, ARGLU1, UTP25, TAF15, GTF2I, RPL36AL, LPP, PSMD9, EIF2S3, SNRPF, SNRNP27, KHDRBS1, POLE3, SCAF4, UBE2V1, ESF1, DDX6, RING1, WIZ, FAM50A, EIF3A, FCF1, DAXX, AHSA1, CCT7, RPS28, SFSWAP, EMG1, TUBB, RPL34, FTO, KIFC1, DYNLL1, SKP1, ACTR3, DNM2, TPR, TAF3, PUM3, KLHDC4, STXBP2, RBM39, KIF2A, KPNA2, ALKBH2, RPL10A, RRP7A, MOB1A, PSMD5, PRDX5, ZMIZ1, PHF2, MBD1, METTL16, RBM15, NKAP, POLR2E, CHD1, AK6, JMJD6, PAICS, EIF3F, GPATCH4, GART, XPO5, TXNDC17, TPI1, SYNE1, RPL30, KIF4A, RPS7, ZCCHC17, CCNH, SMN1, RBM34, DDX49, PPAN, RSBN1, GIGYF2, CLTC, ZNF185, PWP2, ACTN4, TUBB6, SIRT7, FLNB, RBMXL1, IGHMBP2, SMC3, HSPA9, RAB1B, COIL, EIF4G1, CAST, NOP14, HTATSF1, CCAR1, C1orf35, MYO1B, BUD23, DDX27, TALDO1, ACTG1, C1orf122, AASDHPPT, MAP1B, CSNK1A1, PTGES3, PSMA3, RPF2, ATIC, MRE11, RANGAP1, HNRNPU, CENPV, HMGB3, DDX21, NOP58, CBLL1, SBDS, ACAT2, UHRF1, NSRP1, MACROH2A2, CPSF2, PIN1, ZNF24, SRSF4, RTF1, RPL27, DNMT1, NSUN2, BRIX1, RPL23A, TP53RK, CCDC71L, SIN3A, NUCKS1, LMNA, H1-3, RPRD1B, HNRNPA2B1, ARPC1B, SMC4, MAZ, EIF4A3, CAPRIN1, WDR43, BANF1, ARHGEF40, CBX3, DNAJC9, PUF60, ENGASE, SRSF9, TXN, BZW2, S100A11, SPTAN1, DDX55, SUMO3, LARP4B, HAT1, SEPTIN11, ANXA5, THYN1, CMAS, SF3B6, IMP3, LASP1, EIF2B4, RPS15A, EIF4A1, WBP11, CGAS, CDC42BPA, RPS29, MFAP1, PLEC, UFD1, LMNB2, ADISSP, MLLT1, HNRNPL, CWC27, AKT1, RPL31, FSCN1, ACOT7, ACTL6A, DDX41, SMNDC1, PURA, FRG1, MCM6, RPL18A, FABP5, CCAR2, RPS4X, SRSF8, ATP2A2, NUMA1, SMS, DBR1, DHX33, H1-5, TSLIG3A, ZNF668, LIMS1, NOL8, RBMS2, EED, CEBPZ, PPIA, WDR3, PRDX1, KHSRP, ZFX, USP48, NXF1, NOL6, NOL10, NELFE, RIOX2, TXNL1, RPS19, NFATC2IP, TRIM28, USP14, RCC1, CPSF4, EPRS1, CHAF1B, PDIA3, H2AZ2, PQBP1, NOLC1, EBNA1BP2, RAE1, RPS27, RBM14, SMCHD1, WTAP, KIF22, SNRPD1, MEAF6, GAPDH, EIF3B, SNRPD3, SSRP1, ZNF512, ERI1, CSNK1D, SRPRA, PRPF38B, JUNB, CCNK, SREK1, NUP43, PDIA6, CWC22, SNRNP40, CHTOP, CHD2, DKC1, PPP1CC, CCT3, EIF4B, RPL26L1, RPLP2, PTMA, LUC7L3, SETD2, LGALS1, CNDP2, H1-4, RPS3, FARSA, CDC40, CFL1, DHX9, SRSF11, NIFK, TP53BP1, TBL3, GEMIN5, STT3A, FUBP3, ZNF622, TUBA4A, SLTM, PBRM1, STIP1, RNF113A, PWP1, RPL7, GLYR1, MGMT, CWF19L1, UTP6, EIF1, MTDH, PSMC3, YBX1, RBM3, NCBP1, PDCD6IP, NBN, NARS1, POLR1G, RNF20, ELAC2, MTHFD1, NGDN, MTA1, RRS1, TENT4B, SAFB, SUPT16H, SF3B3, RPL21, DDX3X, BCCIP, ATAD2, CTNNBL1, RRBP1, ADNP, YWHAQ, NCAPD2, ZFP91, SRP68, HLTF, C9orf78, HNRNPH1, EIF2AK2, H2BC13, RBM17, HSPB1, PRPF19, HNRNPA0, NUP153, EEF1D, AKR1B1, NME2, ABCF2, FTSJ3, CDK12, TOE1, PAF1, VASP, PHF6, DDX31, CWC15, SRRM1, ALDOA, DDX23, EWSR1, ILKAP, MAGOH, RPL14, HNRNPA3, DDB1, PPA1, MPG, DUSP11, SPTY2D1, NSUN5, EIF5B, SRSF3, TUBA1A, PAK1IP1, PITPNB, TRMT1L, PARN, MCM3, PPIL3, DDX47, PDLIM1, RAD50, SF3B1, TMA16, EXOSC4, FAU, RPS6KA4, USP36, UTP23, MACF1, RPS14, NCOA5, XPA, HEATR1, UBE2E1, UBE2I, GEMIN4, NASP, IPO7, SLFN5, CSE1L, PPIL4, PSMA6, PSME1, RPL38, RPL29, FGF2, ANLN, ZC3H4, CSTF3, SEC22B, MYBBP1A, FOSL1, PARVA, GNL2, SCAF11, RHOC, G3BP1, RPL9, FMR1, NSA2, BUD13, XPC, PPP1R12A, RPL37A, RBM19, RPS3A, RPS18, PABPC1, SPOUT1, CSTF1, CHD8, RPS27L, YLPM1, C12orf43, GATAD1, PRMT5, XRN2, SYNCRIP, MAGED2, RRP12, RPL8, TIAL1, DNAJA1, PHF5A, RBM28, SEPTIN9, EXOSC10, PCYT1A, POLDIP3, NVL, YTHDF1, CDK9, PRPF4, ZCRB1, NAMPT, NFXL1, CCDC124, ALYREF, CUTC, TFAM, RBM22, RSBN1L, GRB2, ZYX, RSL24D1, H1-2, RBM25, NOSIP, IWS1, RNMT, PSMG1, NCBP2, MSI2, FUBP1, SNW1, SNRPA1, BAZ1A, HCFC1, HMGA1, APTX, PHIP, ESS2, YWHAE, FAM120A, CBX4, YBX3, USP39, PSPC1, HNRNPA1, UBAP2L, ILF2, KRT18, RAVER1, SNRPA, CTCF, RPLP1, EIF5, LIG3, ANXA2, H1-0, GPATCH8, STAU2, EIF4G2, PFDN2, PSMA5, IK, SP100, HMCES, PABPC4, SRSF10, ETF1, SUDS3, MYH10, LARS1, UBA1, REXO4, EIF2S1, NQO1, DEK, UTP20, GATAD2B, POLR1B, HSP90AB1, EFTUD2, ORC4, G3BP2, TMPO, ELAVL1, POLR1E, RBPMS, NOP16, QKI, MRTO4, HNRNPC, RPUSD2, METTL1, SUMO2, PNN, SETD1A, OLA1, MRPL20, CNBP, USP42, LARP7, KRR1, PABPN1, NKRF, PUS7, DIMT1, BLM, RPA1, RBM12B, EIF1AX, HP1BP3, EEF2, DCUN1D5, SNU13, NONO, DHX34, CIRBP, ERH, ASPH, DDX18, CDV3, KRI1, CPSF6, TRIM25, WDR82, CBFB, MACROH2A1, RBM6, NPM3, SF1, AKAP8, PTPN2, STRBP, RECQL, POLR1C, MCM7, GNPNAT1, RPL24, LAS1L, TUBA1B, CSDE1, SART3, SRRT, NRDE2, VDAC1, RCC2, APOBEC3B, RPL36, RBBP4, CFAP20, GNL1, ALKBH5, MAP4, RBMX2, SPEN, NSD2, TCF20, PPIH, KTN1, MBNL1, EIF5A, PRMT1
Column: 42003_2023_4561_MOESM11_ESM.xlsx-Figure_5-Unnamed_1
Caption: Consortium (http://proteomecentral.proteomexchange.org) via the PRIDE125 partner repository with the dataset identifier PXD028665. Supplementary Data **9**  Supplementary Data 9

Paper: PMC9941102 (part 1 of 3)
